Gene lists read by software from the paper's tables and supplementary files (Rummagene). Names were converted to human gene symbols, whatever the organism studied; row order is not kept.

Genes (409): TMCO6 MCM6 TUBB1 ZNF408 TENM3 COX4I1 SS18L2 VAX1 BOLA2 STMP1 ANXA4 COL4A1 MARCKS SRPX GALNT16 HAUS5 FNBP1 ASPG TREM2 SLC35G1 TMEM165 EFHD1 HDAC8 CPLX1 TIMP1 COMMD9 SKIC2 VIL1 LDOC1 ACOT4 SNRNP25 CENPV TXN ANXA5 EPHB1 DLL1 RNF121 ZNF454 GOLM1 MPZL2 ZDHHC19 MT1B POU3F4 PRDX1 LCAT MAN1C1 PRC1 ITPA GPR37L1 MKX CD3E APOF CD24 VCAN ARL6IP5 SUB1 YWHAZ NEURL2 NOP14 NSMCE2 TARBP1 RASL10B PET100 CTSK PACSIN3 CD2 ADSL OR8D4 CDY2B SMOC1 UGT2A3 BCL2L13 KRTCAP3 HPSE2 SPANXN5 ELK3 IGFALS GPR162 RBKS MRAS SLC6A16 NR4A2 RBM14 DPYSL2 ENTPD1 GLRX5 HBA2 UBP1 SESN1 PDE4D THOP1 ALPK2 TNR COMP HEXB SAMTOR FOXC2 IFT52 DEFB1 CXCL10 UGT1A3 SPTAN1 DKK4 IFT25 ATP6V1E1 FPR3 TMEM208 TMEM120A SPP1 FABP5 FAM32A CPA3 SCAF1 CXCL9 TSPAN3 TSHZ2 H6PD RCC2 PRAP1 PRAMEF10 GCDH RNF185 CDC42SE1 RB1 ATP6V1B2 SNF8 WNK2 FEZ2 DYNLT1 DAZAP1 SLC32A1 PGAP2 MT1M ADGRG2 FAP F2RL1 SLC43A1 CCDC38 SPTSSA PFDN1 CASP1 RARRES1 OPTN KCNJ9 CDHR4 MIPOL1 GABRE MED7 JAML WDR41 KNTC1 GIPC3 MXRA8 EMCN GPR88 SLAMF6 SAMD9L CYP2E1 AMDHD1 PSMC3 LGALS3BP PWWP3B MAT1A IFI16 CD52 KLRB1 TMEM167B MACO1 PECAM1 EFHC1 GDA IP6K2 CTLA4 DEPDC1B CATSPERB GEMIN6 EOGT ADCY10 UROD SVIP SLFN5 SPINT2 SLAMF8 PHYHD1 DNAJC8 AAMP ZBTB38 RTP4 PIH1D1 MRPL14 DNPEP GUCY1A1 MT2A ARL17B CUX2 CKLF MRPL2 GPNMB OPLAH PRKAA2 LUM IMPA2 DYNAP ADRB1 UBALD1 COL5A2 SLC27A5 NSMAF NPR3 RPL34 CHMP4A BTG2 SALL4 PAG1 IL32 FAT1 ABCC4 TSFM MTHFR MAML2 KANK4 ITGA6 MTHFD1L MT1H PSMB6 TNIK SAMD3 RPL36A-HNRNPH2 DCN ZIC4 KLHL6 CIB1 HPCAL1 KL DRAM2 CD58 HSPB6 GAS6 CAV2 DNAJC25 ACOT9 NPW TNN TLR7 RAB31 ZEB2 ICAM3 DTNA MR1 GZMK RBMS2 ZBTB33 SESN2 FAM81B CYB5R2 COL1A2 COL3A1 EEF2K MRPL28 LEAP2 TUFT1 EBPL COL1A1 SNRPA1 TUBA8 FABP4 H2AC6 THBS2 FMO1 PIGV TMEM154 SLC12A2 PLAAT3 RALA FARS2 CLMP UBE2Q2 MT1F UBD DOCK8 SPATS2 RWDD2B C11orf71 CCDC66 PCOLCE2 HSD17B14 COMMD10 EGFLAM DMRTC2 DEFA1 ANKRD49 AKR1B10 MKRN3 FRMD1 ZCCHC24 CFAP221 TRAPPC3 FAM151A ANGPTL4 SRGAP1 PIGR MT1G CBS SPATA6 IGF1 TXNIP TEN1 GORAB MOB3B LOXL4 LDHB JAM2 IGFBP7 JAGN1 TMEM45B ANXA2 ITIH1 GSDME SPR PLAU MAGED2 PLP2 PCDH20 MT1X SLC16A10 CMYA5 ARPC2 XAB2 LYPD1 PARP16 ENPP2 PPP1R1A ATF7IP2 CAP2 MLF1 HKDC1 ARLN TMEM144 GRTP1 CAPG KCTD12 OST4 SLFN12 SUSD2 WBP2 RND2 ATP1B2 RASSF4 CCDC80 CSTB RPL8 LPL ROR2 TTYH1 RTL8B TMSB4X S100A4 CSH2 FRG2C LAMC3 CCDC146 AQP11 ANKRD29 ARPC3 ATP6V0D1 EIF2B1 GCAT MYO6 VPS45 CHST9 ZNF511 DPEP3 KRTAP2-4 LSM1 SLC39A10 GFOD2 NEBL AHCY ADRB2 SMUG1 CACNA1H SULF2 SUN2 SAG ITGAV MRPS21 DDIT3 POU4F3 PSMD4 COA3 RNASE6 TCF7L1 CD3G OR5H14 CIAO2B ANXA13 TMEM143 EMG1 B3GAT1 FAM111A FBLN5 DOLPP1 CD59 LIMS4 RGS5 BCAT1 MDH1 LRP4 MACROH2A2
Column: 41598_2022_6512_MOESM2_ESM.xlsx-TableS1_Signature_gene_union-Symbol
Caption: excluded from particular comparisons. Membership of datasets in particular comparisons is summarized in Table **S1**  Supplementary Information 2

Paper: PMC8850484
